Gene lists read by software from the paper's tables and supplementary files (Rummagene). Names were converted to human gene symbols, whatever the organism studied; row order is not kept.

Genes (6): CDH2, CSF1R, EPHB2, EPHB3, MYH10, STAT3
Column: Data_Sheet_2.XLSX-Sheet1-Unnamed_0
Caption: Click here for additional data file

Paper: PMC5649188
